Source: Rummagene, which extracts columns of genes from supplementary tables. Genes are given as human symbols even where the study used another organism, and not in the table's order.

Genes (571): ABCB11, ABHD12B, ACAT2, ACP7, ADAM11, ADAMTS1, ADAMTSL1, ADAMTSL5, ADGRB2, ADM2, ADRB1, ADRB2, ADTRP, AFAP1, AJUBA, AK5, ALCAM, ALDH1L2, ALOXE3, ALS2CL, AMOTL2, ANGPT1, ANK3, ANKFN1, ANKRD1, ANKRD18B, ANKRD2, ANKRD33B, ANKRD34A, ANLN, ANO4, ANOS1, ANXA1, ANXA3, AOX1, AP1M1, AP1S3, ARAP2, ARHGAP11A, ARL4C, ARSK, ASF1B, ASNS, ASPH, ATAD2, ATP1B1, ATP6V0A4, AUNIP, AURKB, AXL, BASP1, BCL2A1, BDNF, BEST3, BEX1, BHLHA15, BHLHE41, BNC1, BRME1, BST1, BUB1, BUB1B, C12orf75, C1QTNF2, C1orf226, C3orf52, C5orf34, C6orf132, C9orf40, CADM3, CAP2, CCBE1, CCDC15, CCDC181, CCDC190, CCDC81, CCL20, CCL28, CCN1, CCN2, CCNA2, CCNB2, CCNB3, CCNH, CD44, CDC25C, CDC45, CDC6, CDCA7, CDCA7L, CDH11, CDH2, CDH20, CDH4, CDK1, CDKN3, CDT1, CELF2, CENATAC, CENPA, CENPE, CENPH, CENPK, CENPM, CENPN, CENPU, CEP55, CGN, CHAC1, CHAF1B, CITED2, CKB, CKS1B, CKS2, CLCN4, CLDN1, CLDN11, CLDN12, CLIP4, CLSTN2, CNR1, COCH, COL12A1, COL4A4, COL8A1, CORO2A, CPA4, CPNE7, CRABP2, CRYAB, CSPG5, CTF1, CTH, CTNNAL1, CXCL1, CXCL6, CXCL8, CYBRD1, CYGB, CYTH3, DAAM2, DAW1, DCBLD2, DDIT4L, DDX21, DEPDC1, DEPDC7, DHCR24, DHRS13, DHRS9, DIAPH3, DIS3L, DKK1, DMC1, DMD, DNAH5, DPF3, DSCC1, DSEL, DUSP1, E2F1, E2F2, E2F8, EAF2, EBNA1BP2, ECI2, ECT2, EDIL3, EGFR, EGR1, ELAPOR1, ELFN2, ELL2, EML2, EPHA5, EPS8, EPSTI1, ERBB3, ERCC2, ERCC6L, ERFE, ESCO2, ESRP2, EVI2A, FADS3, FAM167A, FAM216A, FAM53A, FAM81A, FANCB, FASN, FAXC, FBLN7, FBXO43, FGF1, FGF14, FGF2, FGF5, FHIP1A, FIGN, FMN1, FOSL1, FOXL1, FRMPD4, FST, FSTL3, FZD2, G0S2, GADD45B, GALNT12, GATA2, GBX2, GCNT1, GDF6, GEM, GINS1, GINS2, GINS4, GIPR, GK, GLRB, GPR176, GPRC5A, GSDMC, GSTM4, HABP4, HAPLN1, HAUS8, HCN2, HEG1, HIRIP3, HJURP, HK2, HKDC1, HMGA2, HMMR, HOPX, HOXA3, HOXA6, HOXA7, HOXC8, HPDL, HRCT1, HSBP1L1, HSPB6, HTR1D, ICAM5, IDI1, IGF2BP2, IGFBP1, IGFBP3, IGFBP6, IGFBP7, IL12A, IL31RA, IL6, IL7R, INHBA, INSIG1, INSYN2B, IQGAP3, IRS2, ITGB2, ITGBL1, ITIH3, JADE1, JDP2, KCND3, KCNG3, KCNS1, KCNT2, KCTD14, KCTD19, KCTD4, KHDRBS3, KIF17, KIF18A, KIF20B, KIF23, KIF2C, KISS1, KLF15, KLF4, KLF5, KNSTRN, KNTC1, KRT18, KRT7, KRT80, LAMA1, LAMA3, LAMC2, LAMP3, LDLR, LETM2, LOC112694756, LOX, LOXL4, LPAR1, LPCAT4, LRRC20, LRRC36, LRRC71, LY6K, LYPD1, LYPD6, MAD2L1, MAMDC2, MAP3K21, MAP7D2, MARCHF4, MATN2, MATN3, MBP, MCM10, MCM2, MCM4, MCM5, MCM6, MEI4, MEIOB, MEIOC, MELK, MELTF, MEST, METTL27, MGARP, MGLL, MICB, MICU3, MITF, MMP19, MPP2, MPP3, MSMO1, MT1A, MT1E, MT2A, MTBP, MTHFD2, MTMR10, MYBL1, MYBL2, MYC, MYEOV, MYL9, NALCN, NAV2, NAV3, NCAPH, NCEH1, NCR3LG1, NDP, NEGR1, NEIL3, NEK2, NEK7, NEURL1, NEXN, NFE2L3, NIPAL1, NMT2, NMU, NNMT, NOC3L, NOS1AP, NOTCH2, NPAS1, NPC1, NR2F1, NRG1, NRXN3, NT5M, NUF2, NUP210, ODAD2, ODC1, P2RY2, P3H2, PAPPA, PARD6B, PAWR, PBK, PCK2, PDE1C, PDE6B, PDGFC, PDGFRB, PHGDH, PHLPP1, PHTF2, PIM1, PITPNM3, PKMYT1, PKP2, PLAC8, PLCB4, PLK4, PLOD2, PLS1, PM20D2, PNMA2, POC1A, POLA2, POLE2, POLQ, POLR3G, PPP1R13L, PRELP, PRIM1, PRKCA, PRMT3, PRPH2, PRPS2, PRR11, PRR15, PRR16, PSAT1, PSCA, PTGFR, PTGIR, PTPN3, PTPRF, PTPRJ, PTTG1, PTX3, RAB11FIP1, RAB23, RACGAP1, RAD18, RAD21L1, RAD51AP1, RAD54L, RANGAP1, RASL10B, RBP7, RCAN1, REEP2, RFC3, RFC4, RGS4, RGS7, RIMS1, RMI2, ROBO2, RPL39L, RRM2, RRP15, RSPO3, RTL5, RUMY4, RUNX1, S1PR3, SAMD4A, SAXO1, SCD, SCN8A, SDC4, SDK1, SELP, SEMA3C, SEMA3D, SERPINE1, SERTAD2, SGK1, SGMS2, SGO1, SH2D4A, SH2D5, SHC3, SHCBP1, SHISA3, SHROOM3, SIM1, SIRPB1, SIX2, SKA1, SKA3, SLC13A3, SLC16A12, SLC19A2, SLC1A4, SLC27A2, SLC29A2, SLC2A12, SLC47A1, SLC6A9, SLC7A14, SLC7A2, SLC7A5, SLC8A1, SLIT2, SLIT3, SMC4, SMIM10, SNAP25, SNAPC1, SPC24, SPDL1, SPRY2, SPX, SSTR1, SSX2IP, STAMBPL1, STARD4, STC2, STEAP2, STOX1, STPG1, STX11, STXBP6, SULF1, SULT1B1, SULT1E1, SYDE2, SYT12, SYT9, TAF4B, TAGLN, TBC1D2, TEAD3, TENT5B, TEX15, TFB1M, TGFB2, TGM4, TINAGL1, TK1, TLCD4, TMEM158, TMEM200B, TMEM52, TNFRSF12A, TNFSF18, TNFSF4, TOM1L1, TOX, TPM1, TPX2, TRIP13, TRMT11, TRPC4, TRPM3, TSPAN1, TSPAN2, TUB, TUFT1, TXK, TXNRD1, TYRP1, UAP1, UBASH3B, UBE2T, UHRF1, UTS2B, VASN, VEGFC, VSTM1, VWDE, WDR76, WNK4, WWC1, WWC2, YAP1, YBX2, ZDHHC13, ZNF185, ZNF367, ZNF655, ZNF703, ZNF804A
Column: 42255_2022_584_MOESM3_ESM.xlsx-YAP_S127A_upregulated-Ensembl_gene_ID
Caption: Differentially expressed genes in HUVECs expressing YAPS127A and TAZS89A (n = 3 independent samples). The Wald test was used to calculate P values

Genes (571): ABCB11, ABHD12B, ACAT2, ACP7, ADAM11, ADAMTS1, ADAMTSL1, ADAMTSL5, ADGRB2, ADM2, ADRB1, ADRB2, ADTRP, AFAP1, AJUBA, AK5, ALCAM, ALDH1L2, ALOXE3, ALS2CL, AMOTL2, ANGPT1, ANK3, ANKFN1, ANKRD1, ANKRD18B, ANKRD2, ANKRD33B, ANKRD34A, ANLN, ANO4, ANOS1, ANXA1, ANXA3, AOX1, AP1M1, AP1S3, ARAP2, ARHGAP11A, ARL4C, ARSK, ASF1B, ASNS, ASPH, ATAD2, ATP1B1, ATP6V0A4, AUNIP, AURKB, AXL, BASP1, BCL2A1, BDNF, BEST3, BEX1, BHLHA15, BHLHE41, BNC1, BRME1, BST1, BUB1, BUB1B, C12orf75, C1QTNF2, C1orf226, C3orf52, C5orf34, C6orf132, C9orf40, CADM3, CAP2, CCBE1, CCDC15, CCDC181, CCDC190, CCDC81, CCL20, CCL28, CCN1, CCN2, CCNA2, CCNB2, CCNB3, CCNH, CD44, CDC25C, CDC45, CDC6, CDCA7, CDCA7L, CDH11, CDH2, CDH20, CDH4, CDK1, CDKN3, CDT1, CELF2, CENATAC, CENPA, CENPE, CENPH, CENPK, CENPM, CENPN, CENPU, CEP55, CGN, CHAC1, CHAF1B, CITED2, CKB, CKS1B, CKS2, CLCN4, CLDN1, CLDN11, CLDN12, CLIP4, CLSTN2, CNR1, COCH, COL12A1, COL4A4, COL8A1, CORO2A, CPA4, CPNE7, CRABP2, CRYAB, CSPG5, CTF1, CTH, CTNNAL1, CXCL1, CXCL6, CXCL8, CYBRD1, CYGB, CYTH3, DAAM2, DAW1, DCBLD2, DDIT4L, DDX21, DEPDC1, DEPDC7, DHCR24, DHRS13, DHRS9, DIAPH3, DIS3L, DKK1, DMC1, DMD, DNAH5, DPF3, DSCC1, DSEL, DUSP1, E2F1, E2F2, E2F8, EAF2, EBNA1BP2, ECI2, ECT2, EDIL3, EGFR, EGR1, ELAPOR1, ELFN2, ELL2, EML2, EPHA5, EPS8, EPSTI1, ERBB3, ERCC2, ERCC6L, ERFE, ESCO2, ESRP2, EVI2A, FADS3, FAM167A, FAM216A, FAM53A, FAM81A, FANCB, FASN, FAXC, FBLN7, FBXO43, FGF1, FGF14, FGF2, FGF5, FHIP1A, FIGN, FMN1, FOSL1, FOXL1, FRMPD4, FST, FSTL3, FZD2, G0S2, GADD45B, GALNT12, GATA2, GBX2, GCNT1, GDF6, GEM, GINS1, GINS2, GINS4, GIPR, GK, GLRB, GPR176, GPRC5A, GSDMC, GSTM4, HABP4, HAPLN1, HAUS8, HCN2, HEG1, HIRIP3, HJURP, HK2, HKDC1, HMGA2, HMMR, HOPX, HOXA3, HOXA6, HOXA7, HOXC8, HPDL, HRCT1, HSBP1L1, HSPB6, HTR1D, ICAM5, IDI1, IGF2BP2, IGFBP1, IGFBP3, IGFBP6, IGFBP7, IL12A, IL31RA, IL6, IL7R, INHBA, INSIG1, INSYN2B, IQGAP3, IRS2, ITGB2, ITGBL1, ITIH3, JADE1, JDP2, KCND3, KCNG3, KCNS1, KCNT2, KCTD14, KCTD19, KCTD4, KHDRBS3, KIF17, KIF18A, KIF20B, KIF23, KIF2C, KISS1, KLF15, KLF4, KLF5, KNSTRN, KNTC1, KRT18, KRT7, KRT80, LAMA1, LAMA3, LAMC2, LAMP3, LDLR, LETM2, LOX, LOXL4, LPAR1, LPCAT4, LRRC20, LRRC36, LRRC71, LY6K, LYPD1, LYPD6, MAD2L1, MAMDC2, MAP3K21, MAP7D2, MARCHF4, MATN2, MATN3, MBP, MCM10, MCM2, MCM4, MCM5, MCM6, MEI4, MEIOB, MEIOC, MELK, MELTF, MEST, METTL27, MGARP, MGLL, MICB, MICU3, MITF, MMP19, MPP2, MPP3, MSMO1, MT1A, MT1E, MT2A, MTBP, MTHFD2, MTMR10, MYBL1, MYBL2, MYC, MYEOV, MYL9, NALCN, NAV2, NAV3, NCAPH, NCEH1, NCR3LG1, NDP, NEGR1, NEIL3, NEK2, NEK7, NEURL1, NEXN, NFE2L3, NIPAL1, NMT2, NMU, NNMT, NOC3L, NOS1AP, NOTCH2, NPAS1, NPC1, NR2F1, NRG1, NRXN3, NT5M, NUF2, NUP210, ODAD2, ODC1, P2RY2, P3H2, PAPPA, PARD6B, PAWR, PBK, PCK2, PDE1C, PDE6B, PDGFC, PDGFRB, PHGDH, PHLPP1, PHTF2, PIM1, PITPNM3, PKMYT1, PKP2, PLAC8, PLCB4, PLK4, PLOD2, PLS1, PM20D2, PNMA2, POC1A, POLA2, POLE2, POLQ, POLR3G, PPP1R13L, PRELP, PRIM1, PRKCA, PRMT3, PRPH2, PRPS2, PRR11, PRR15, PRR16, PSAT1, PSCA, PTGFR, PTGIR, PTPN3, PTPRF, PTPRJ, PTTG1, PTX3, RAB11FIP1, RAB23, RACGAP1, RAD18, RAD21L1, RAD51AP1, RAD54L, RANGAP1, RASL10B, RBP7, RCAN1, REEP2, RFC3, RFC4, RFLNA, RGS4, RGS7, RIMS1, RMI2, ROBO2, RPL39L, RRM2, RRP15, RSPO3, RTL5, RUMY4, RUNX1, S1PR3, SAMD4A, SAXO1, SCD, SCN8A, SDC4, SDK1, SELP, SEMA3C, SEMA3D, SERPINE1, SERTAD2, SGK1, SGMS2, SGO1, SH2D4A, SH2D5, SHC3, SHCBP1, SHISA3, SHROOM3, SIM1, SIRPB1, SIX2, SKA1, SKA3, SLC13A3, SLC16A12, SLC19A2, SLC1A4, SLC27A2, SLC29A2, SLC2A12, SLC47A1, SLC6A9, SLC7A14, SLC7A2, SLC7A5, SLC8A1, SLIT2, SLIT3, SMC4, SMIM10, SNAP25, SNAPC1, SPC24, SPDL1, SPRY2, SPX, SSTR1, SSX2IP, STAMBPL1, STARD4, STC2, STEAP2, STOX1, STPG1, STX11, STXBP6, SULF1, SULT1B1, SULT1E1, SYDE2, SYT12, SYT9, TAF4B, TAGLN, TBC1D2, TEAD3, TENT5B, TEX15, TFB1M, TGFB2, TGM4, TINAGL1, TK1, TLCD4, TMEM158, TMEM200B, TMEM52, TNFRSF12A, TNFSF18, TNFSF4, TOM1L1, TOX, TPM1, TPX2, TRIP13, TRMT11, TRPC4, TRPM3, TSPAN1, TSPAN2, TUB, TUFT1, TXK, TXNRD1, TYRP1, UAP1, UBASH3B, UBE2T, UHRF1, UTS2B, VASN, VEGFC, VSTM1, VWDE, WDR76, WNK4, WWC1, WWC2, YAP1, YBX2, ZDHHC13, ZNF185, ZNF367, ZNF655, ZNF703, ZNF804A
Column: 42255_2022_584_MOESM3_ESM.xlsx-YAP_S127A_upregulated-Ensembl_gene
Caption: Differentially expressed genes in HUVECs expressing YAPS127A and TAZS89A (n = 3 independent samples). The Wald test was used to calculate P values

Genes (525): AARS1, ABCB11, ABI3BP, ACAT2, ACBD7, ACO1, ADAMTSL1, ADAMTSL5, ADM2, ADRB1, ADRB2, ADTRP, AFAP1, AJUBA, AK5, ALCAM, ALDH1L2, ANGPT1, ANK3, ANKFN1, ANKRD1, ANKRD18B, ANKRD33B, ANLN, ANOS1, ANXA1, ANXA3, AOX1, AP1S3, ARHGAP11A, ARHGEF10, ARHGEF39, ARL4C, ARSK, ASF1B, ASNS, ATAD2, ATP11B, ATP1B1, ATP6V0A4, AURKA, AURKB, AXL, BAG2, BAMBI, BASP1, BDNF, BEX1, BHLHA15, BHLHE41, BLK, BMP4, BNC1, BUB1, BUB1B, C11orf91, C12orf75, C19orf73, C1orf226, C5orf34, C6orf132, C9orf40, CADM3, CAP2, CBS, CCBE1, CCDC190, CCDC81, CCN1, CCN2, CCNA2, CCNB1, CCNB2, CCNH, CD44, CD9, CDC20, CDC25C, CDC45, CDC6, CDCA3, CDCA7, CDCA7L, CDH11, CDH2, CDH4, CDKN3, CDT1, CEBPB, CELF2, CENPA, CENPE, CENPH, CENPI, CENPK, CENPM, CENPN, CENPU, CENPW, CEP55, CFAP57, CHAC1, CITED2, CKS1B, CKS2, CLCN4, CLDN1, CLDN11, CLSTN2, CNR1, COL12A1, COL4A4, COL8A1, CPA4, CPNE7, CRIM1, CSPG5, CTH, CXCL1, CXCL8, CYGB, DAAM2, DAW1, DBF4, DCAF12L1, DCBLD2, DDIT4L, DDX21, DEPDC1, DEPDC1B, DEPDC7, DHCR24, DHCR7, DHRS9, DIAPH3, DIO2, DIS3L, DKK1, DLG1, DMC1, DMD, DNAH5, DPF3, DUSP1, E2F1, E2F2, E2F8, EAF2, EBNA1BP2, ECT2, EDIL3, EFEMP1, EGFR, EIF4EBP1, ELFN2, ELL2, EML2, EPHA5, ERCC2, ERCC6, ERFE, EVI2A, EXOSC8, FADS1, FADS3, FAM167A, FAM216A, FAM81A, FAM86B1, FASN, FAT3, FBXO43, FDFT1, FGF14, FGF2, FGF5, FH, FIGN, FJX1, FLOT1, FMN1, FOSL1, FOXL1, FRMPD4, FST, FSTL3, FSTL5, G0S2, GADD45B, GARS1, GATA2, GBX2, GCSH, GDF5, GDF6, GDF7, GINS2, GLRB, GPR176, GPRC5A, GSDMC, HABP4, HAPLN1, HEG1, HIRIP3, HJURP, HK2, HKDC1, HMGA2, HMGB2, HMGCS1, HMMR, HOXC4, HPDL, HRCT1, HSD17B7, HSPB6, HTR1B, HTR1D, IARS1, IDI1, IGF2BP2, IGFBP1, IGFBP3, IGFBP7, IL12A, IL18, IL6, INHBA, INSIG1, INSYN2B, IQGAP3, ITGB2, ITSN1, JADE1, JDP2, KCND3, KCNG3, KCNS1, KCTD19, KCTD4, KHDRBS3, KIF15, KIF18A, KIF20B, KIF23, KIF2C, KISS1, KLF15, KLF2, KLF4, KLF5, KLK1, KNSTRN, KNTC1, KRT18, KRT7, KRT80, LAMC2, LAMP3, LDLR, LETM2, LIMA1, LNP1, LNPK, LOC112694756, LOX, LOXL4, LPAR1, LPCAT4, LRRC20, LRRC36, LRRC71, LY6K, LYAR, LYPD1, LYPD6, MAD2L1, MAOA, MAP3K21, MARCHF4, MARS1, MATN2, MBP, MCM2, MCM4, MCM6, MEI4, MEIOB, MEST, METTL27, MGARP, MGLL, MGST1, MICB, MICU3, MID1IP1, MITF, MKI67, MMAB, MMP19, MND1, MPP2, MSMO1, MT1A, MT1E, MT2A, MTFR2, MTHFD1L, MTHFD2, MTMR10, MYBL1, MYBL2, MYC, MYEOV, NALCN, NAV2, NAV3, NBPF10, NBPF14, NCAPH, NCEH1, NCR3LG1, NDP, NEGR1, NEIL3, NEK2, NEK7, NEXN, NFE2L3, NIPAL1, NMT2, NNMT, NOS1AP, NR2F1, NRG1, NRXN3, NT5M, NUF2, NUP210, NXPH4, ODC1, OGFRL1, OIP5, P2RY2, P3H2, PAWR, PBK, PCK2, PDE1C, PDE6A, PDE6B, PDGFC, PFKP, PHGDH, PHLPP1, PHTF2, PIM1, PITPNM3, PKMYT1, PKP2, PLAC8, PLK1, PLK4, PLOD2, PLS1, PM20D2, PNMA2, POC1A, POLE2, POLQ, POLR1G, POLR3G, PPME1, PPP1R13L, PRC1, PRELP, PRIM1, PRKAG2, PRKCA, PRMT3, PRPS2, PRR11, PRR15, PRR16, PSAT1, PTPN3, PTPRF, PTTG1, PTX3, PVR, PYCR1, RACGAP1, RAD21L1, RANGAP1, RFC3, RFC4, RGS4, RGS7, RIBC2, RIMS1, RMI2, RND3, ROBO2, RPL39L, RRM2, RRP15, RSPO3, RUMY2, RUNX1, S1PR3, SAMD4A, SAPCD2, SCD, SCN7A, SCN8A, SDC2, SDK1, SELP, SEMA3A, SEMA3C, SEMA3D, SERPINE1, SFXN2, SGK1, SGMS2, SGO1, SH2D5, SHC3, SHISA3, SHMT2, SHROOM3, SIM1, SIX2, SKA1, SKA3, SLC16A12, SLC16A7, SLC19A2, SLC1A4, SLC25A19, SLC27A2, SLC29A2, SLC38A5, SLC6A15, SLC6A9, SLC7A1, SLC7A11, SLC7A14, SLC7A2, SLC7A5, SLC8A1, SMC4, SMIM10, SNAP25, SNAPC1, SPC24, SPC25, SPDL1, SPRY2, SQLE, STARD4, STC2, STX11, SULF1, SULT1B1, SULT1E1, SYDE2, SYT9, TAF4B, TBC1D2, TENT5B, TFB1M, TFR2, TGFB2, TGM4, TINAGL1, TK1, TKTL1, TLCD4, TMEM158, TMEM200B, TMEM52, TMEM97, TNFRSF12A, TNFSF18, TNFSF4, TOM1L1, TOX, TPM1, TPX2, TRIP13, TRMT11, TROAP, TRPC4, TTF2, TUB, TUBE1, TUFT1, TXK, TXNRD1, TXNRD2, TYRP1, UAP1, UBASH3B, UBE2C, UBE2S, UBE2T, UGCG, ULBP1, UTS2B, VEGFC, VSTM1, VWDE, WDR62, WNK4, WWC1, WWTR1, YARS1, ZNF296, ZNF367, ZNF485, ZNF703, ZNF804A, ZYG11A
Column: 42255_2022_584_MOESM3_ESM.xlsx-TAZ_S89A_upregulated-Ensembl_gene_ID
Caption: Differentially expressed genes in HUVECs expressing YAPS127A and TAZS89A (n = 3 independent samples). The Wald test was used to calculate P values

Genes (523): AARS1, ABCB11, ABI3BP, ACAT2, ACBD7, ACO1, ADAMTSL1, ADAMTSL5, ADM2, ADRB1, ADRB2, ADTRP, AFAP1, AJUBA, AK5, ALCAM, ALDH1L2, ANGPT1, ANK3, ANKFN1, ANKRD1, ANKRD18B, ANKRD33B, ANLN, ANOS1, ANXA1, ANXA3, AOX1, AP1S3, ARHGAP11A, ARHGEF10, ARHGEF39, ARL4C, ARSK, ASF1B, ASNS, ATAD2, ATP11B, ATP1B1, ATP6V0A4, AURKA, AURKB, AXL, BAG2, BAMBI, BASP1, BDNF, BEX1, BHLHA15, BHLHE41, BLK, BMP4, BNC1, BUB1, BUB1B, C11orf91, C12orf75, C19orf73, C1orf226, C5orf34, C6orf132, C9orf40, CADM3, CAP2, CBS, CCBE1, CCDC190, CCDC81, CCN1, CCN2, CCNA2, CCNB1, CCNB2, CCNH, CD44, CD9, CDC20, CDC25C, CDC45, CDC6, CDCA3, CDCA7, CDCA7L, CDH11, CDH2, CDH4, CDKN3, CDT1, CEBPB, CELF2, CENPA, CENPE, CENPH, CENPI, CENPK, CENPM, CENPN, CENPU, CENPW, CEP55, CFAP57, CHAC1, CITED2, CKS1B, CKS2, CLCN4, CLDN1, CLDN11, CLSTN2, CNR1, COL12A1, COL4A4, COL8A1, CPA4, CPNE7, CRIM1, CSPG5, CTH, CXCL1, CXCL8, CYGB, DAAM2, DAW1, DBF4, DCAF12L1, DCBLD2, DDIT4L, DDX21, DEPDC1, DEPDC1B, DEPDC7, DHCR24, DHCR7, DHRS9, DIAPH3, DIO2, DIS3L, DKK1, DLG1, DMC1, DMD, DNAH5, DPF3, DUSP1, E2F1, E2F2, E2F8, EAF2, EBNA1BP2, ECT2, EDIL3, EFEMP1, EGFR, EIF4EBP1, ELFN2, ELL2, EML2, EPHA5, ERCC2, ERCC6, ERFE, EVI2A, EXOSC8, FADS1, FADS3, FAM167A, FAM216A, FAM81A, FAM86B1, FASN, FAT3, FBXO43, FDFT1, FGF14, FGF2, FGF5, FH, FIGN, FJX1, FLOT1, FMN1, FOSL1, FOXL1, FRMPD4, FST, FSTL3, FSTL5, G0S2, GADD45B, GATA2, GBX2, GCSH, GDF5, GDF6, GDF7, GINS2, GLRB, GPR176, GPRC5A, GSDMC, HABP4, HAPLN1, HEG1, HIRIP3, HJURP, HK2, HKDC1, HMGA2, HMGB2, HMGCS1, HMMR, HOXC4, HPDL, HRCT1, HSD17B7, HSPB6, HTR1B, HTR1D, IARS1, IDI1, IGF2BP2, IGFBP1, IGFBP3, IGFBP7, IL12A, IL18, IL6, INHBA, INSIG1, INSYN2B, IQGAP3, ITGB2, ITSN1, JADE1, JDP2, KCND3, KCNG3, KCNS1, KCTD19, KCTD4, KHDRBS3, KIF15, KIF18A, KIF20B, KIF23, KIF2C, KISS1, KLF15, KLF2, KLF4, KLF5, KLK1, KNSTRN, KNTC1, KRT18, KRT7, KRT80, LAMC2, LAMP3, LDLR, LETM2, LIMA1, LNP1, LNPK, LOX, LOXL4, LPAR1, LPCAT4, LRRC20, LRRC36, LRRC71, LY6K, LYAR, LYPD1, LYPD6, MAD2L1, MAOA, MAP3K21, MARCHF4, MATN2, MBP, MCM2, MCM4, MCM6, MEI4, MEIOB, MEST, METTL27, MGARP, MGLL, MGST1, MICB, MICU3, MID1IP1, MITF, MKI67, MMAB, MMP19, MND1, MPP2, MSMO1, MT1A, MT1E, MT2A, MTFR2, MTHFD1L, MTHFD2, MTMR10, MYBL1, MYBL2, MYC, MYEOV, NALCN, NAV2, NAV3, NBPF10, NBPF14, NCAPH, NCEH1, NCR3LG1, NDP, NEGR1, NEIL3, NEK2, NEK7, NEXN, NFE2L3, NIPAL1, NMT2, NNMT, NOS1AP, NR2F1, NRG1, NRXN3, NT5M, NUF2, NUP210, NXPH4, ODC1, OGFRL1, OIP5, P2RY2, P3H2, PAWR, PBK, PCK2, PDE1C, PDE6A, PDE6B, PDGFC, PFKP, PHGDH, PHLPP1, PHTF2, PIM1, PITPNM3, PKMYT1, PKP2, PLAC8, PLK1, PLK4, PLOD2, PLS1, PM20D2, PNMA2, POC1A, POLE2, POLQ, POLR1G, POLR3G, PPME1, PPP1R13L, PRC1, PRELP, PRIM1, PRKAG2, PRKCA, PRMT3, PRPS2, PRR11, PRR15, PRR16, PSAT1, PTPN3, PTPRF, PTTG1, PTX3, PVR, PYCR1, RACGAP1, RAD21L1, RANGAP1, RFC3, RFC4, RFLNA, RGS4, RGS7, RIBC2, RIMS1, RMI2, RND3, ROBO2, RPL39L, RRM2, RRP15, RSPO3, RUMY2, RUNX1, S1PR3, SAMD4A, SAPCD2, SCD, SCN7A, SCN8A, SDC2, SDK1, SELP, SEMA3A, SEMA3C, SEMA3D, SERPINE1, SFXN2, SGK1, SGMS2, SGO1, SH2D5, SHC3, SHISA3, SHMT2, SHROOM3, SIM1, SIX2, SKA1, SKA3, SLC16A12, SLC16A7, SLC19A2, SLC1A4, SLC25A19, SLC27A2, SLC29A2, SLC38A5, SLC6A15, SLC6A9, SLC7A1, SLC7A11, SLC7A14, SLC7A2, SLC7A5, SLC8A1, SMC4, SMIM10, SNAP25, SNAPC1, SPC24, SPC25, SPDL1, SPRY2, SQLE, STARD4, STC2, STX11, SULF1, SULT1B1, SULT1E1, SYDE2, SYT9, TAF4B, TBC1D2, TENT5B, TFB1M, TFR2, TGFB2, TGM4, TINAGL1, TK1, TKTL1, TLCD4, TMEM158, TMEM200B, TMEM52, TMEM97, TNFRSF12A, TNFSF18, TNFSF4, TOM1L1, TOX, TPM1, TPX2, TRIP13, TRMT11, TROAP, TRPC4, TTF2, TUB, TUBE1, TUFT1, TXK, TXNRD1, TXNRD2, TYRP1, UAP1, UBASH3B, UBE2C, UBE2S, UBE2T, UGCG, ULBP1, UTS2B, VEGFC, VSTM1, VWDE, WDR62, WNK4, WWC1, WWTR1, YARS1, ZNF296, ZNF367, ZNF485, ZNF703, ZNF804A, ZYG11A
Column: 42255_2022_584_MOESM3_ESM.xlsx-TAZ_S89A_upregulated-Ensembl_gene
Caption: Differentially expressed genes in HUVECs expressing YAPS127A and TAZS89A (n = 3 independent samples). The Wald test was used to calculate P values

Genes (817): A2M, ABCA1, ABCA6, ABCA8, ABCA9, ABCG1, ABCG2, ABLIM1, ABTB3, ACACB, ACE, ACER2, ACKR3, ACP5, ACSL5, ACSM3, ACSS1, ADA2, ADAM19, ADAMTS12, ADAMTS4, ADAMTS7, ADAMTS9, ADCY4, ADD3, ADGRF5, AFAP1L1, AFAP1L2, AGAP3, AKR1C1, AKR1C3, ALDH2, ALPK3, AMPD3, ANGPT2, ANGPTL2, ANGPTL4, ANK1, ANKRD6, ANO2, APOD, APOL3, APOL4, AQP1, ARHGAP25, ARHGAP26, ARHGAP27, ARHGAP28, ARHGAP42, ARHGEF15, ARHGEF3, ARHGEF37, ARHGEF6, ARL11, ARL4A, ARRB1, ASAH1, ASB9, ASGR1, ASPHD2, ASXL3, ATG9B, ATL1, ATOSA, ATP8A1, AXIN2, B3GNT8, BAALC, BACH2, BAZ2B, BCHE, BCL11A, BCL11B, BCL2L11, BCL6B, BMF, BTG1, BTG2, C14orf132, C1QTNF6, C1S, C1orf54, C20orf204, C2CD4A, C2CD4B, C2orf66, C3AR1, C6orf141, CA8, CABCOCO1, CACFD1, CACNA1A, CALCRL, CALHM2, CAPN11, CAPS, CARD9, CAVIN4, CBX2, CCDC102B, CCDC178, CCDC40, CCDC88C, CCL14, CCL16, CCL23, CCM2L, CCNJ, CCRL2, CD109, CD200, CD36, CD37, CD38, CD40, CD82, CD93, CDA, CDC42EP3, CDH12, CDH13, CDKL1, CDKN1C, CDO1, CEACAM1, CEACAM21, CEL, CELSR1, CEP68, CETP, CFAP96, CFI, CFP, CHRNA1, CHST1, CHST11, CHST15, CHST7, CLDN5, CLDN7, CLEC14A, CLEC2B, CLEC4M, CLIC2, CLSTN3, CLU, CMKLR1, CMTM3, CNTNAP3, COL10A1, COL11A2, COL17A1, COL21A1, COL24A1, COL4A1, CORO2B, CPAMD8, CPM, CPNE5, CPXM1, CRACD, CRACR2B, CREG2, CSF3, CSGALNACT1, CTHRC1, CTSK, CTSS, CUBN, CX3CL1, CXADR, CXCL11, CXCR4, CYB561, CYP4X1, CYRIA, CYYR1, DACH1, DAGLA, DAPK2, DCHS1, DCLK1, DEPP1, DIPK1B, DIPK2B, DLL1, DLL4, DMTN, DNAAF11, DNAAF4, DNAI3, DOC2B, DOCK6, DOCK8, DOK3, DPEP1, DRAXIN, DUSP4, DYNLT5, DYRK1B, DYSF, EBF1, EBI3, EDA, EDNRB, EFCC1, EFNA1, EFNA4, EFNB1, EFNB2, EFNB3, EGLN3, EHD3, ELFN1, ELK3, ELMO1, EMCN, ENPP2, ENTPD1, ENTREP1, EPHB1, EPHB4, EPHX4, ERV3-1, ESR2, EXOC3L1, EXOC3L2, F11R, F2RL2, F2RL3, F3, FABP4, FABP5, FAM110B, FAM110D, FAM124B, FAM167B, FAM174B, FAM229A, FAM78A, FAM89A, FANK1, FAS, FAXDC2, FBN1, FBXL7, FBXO39, FCER1G, FER1L6, FERMT3, FGF16, FILIP1, FLRT2, FLT1, FLT4, FLVCR2, FMNL3, FOLH1, FRMD3, FYN, FZD3, FZD8, GAB1, GABRP, GABRR2, GAL3ST4, GARIN1A, GAS2, GASK1B, GBP2, GBP4, GCNA, GCOM1, GDF3, GDPD5, GIMAP1, GIMAP2, GIMAP4, GIMAP5, GIMAP6, GIMAP7, GIMAP8, GJA1, GJA4, GMFG, GNA14, GNG11, GNG2, GPAT3, GPC2, GPER1, GPR143, GPR160, GPR85, GPRIN3, GRAMD1B, GRAMD2B, GRAP, GRB10, GSN, GUCY1A1, GUCY1A2, GYPC, H2AC6, H2BC5, H3C6, HAPLN3, HAS3, HCN3, HEBP2, HES1, HES2, HEY1, HGF, HIC1, HID1, HLX, HMCN1, HNMT, HOMER3, HS3ST1, HS6ST3, HSPG2, HTR2B, HYAL2, ICAM1, IGFBP4, IL16, IL17RE, IL1A, IL32, IL33, IL3RA, IL4I1, IL6R, INHBB, INKA1, INPP5D, INSR, IRAG1, IRAK2, ITGA10, ITGA11, ITGA8, ITGAX, ITPKB, JAG2, JAK3, JAM2, JCAD, JPH3, JUP, KALRN, KANK3, KCNC3, KCNC4, KCNJ15, KCNJ16, KCNMB4, KCNN1, KCNN3, KCTD12, KCTD15, KDM6B, KDR, KIAA0040, KIAA1217, KIAA1671, KIF19, KIF26A, KIF26B, KIT, KLF13, KLHDC8B, KLHL24, KLHL3, KLHL6, KLRG1, L3MBTL3, LAG3, LAPTM5, LAYN, LBH, LDB2, LDLRAD2, LDLRAD4, LFNG, LGALS3BP, LGALS9, LHX6, LIMCH1, LIMD2, LIMK2, LIMS1, LIN7A, LIPG, LMO2, LMOD3, LNX1, LOC400499, LONRF3, LPAR5, LPAR6, LRATD2, LRG1, LRGUK, LRRC27, LRRC32, LRRC37A3, LRRC4, LRRC49, LRRC66, LRRC70, LRRTM2, LTA, LUM, LY75, LYG1, LYN, LYVE1, MAGI1, MAML3, MAP2, MAP2K6, MAP6, MAPK13, MARCKSL1, MAST4, MDK, MEDAG, MEF2C, MEGF10, MEX3B, MFAP2, MFSD6, MGST2, MMP1, MMP10, MMP11, MMP15, MMP2, MMP28, MMP7, MMRN2, MOBP, MPZ, MRAP2, MS4A6A, MSR1, MSX1, MTSS1, MXD4, MYCN, MYH15, MYL4, MYLK, MYO1B, MYO5C, MYO7A, N4BP3, NALF1, NANOS3, NARF, NCKAP5, NDRG4, NEK10, NFATC2, NHLRC4, NHS, NHSL2, NID2, NIPAL2, NLGN3, NLGN4Y, NLRC3, NLRP12, NLRP14, NOD1, NOS3, NOTCH1, NOTCH4, NOVA2, NPAS3, NPR1, NRARP, NRG2, NRG3, NRP2, NRROS, NTNG2, NUDT4, NUTM2D, NXPH3, OAS1, OAS2, OLFML2A, OR1L8, ORAI3, OVGP1, P2RY1, P4HA3, PALD1, PARP15, PBX1, PBXIP1, PCDH1, PCDH12, PCDH18, PCDH19, PCDHAC2, PCDHB10, PCDHB12, PCDHB13, PCDHB14, PCDHB15, PCDHB16, PCDHB2, PCDHB5, PCDHGA1, PCDHGA10, PCDHGA11, PCDHGA2, PCDHGA3, PCDHGA4, PCDHGA6, PCDHGA7, PCDHGA9, PCDHGB3, PCDHGB6, PCDHGB7, PDE1A, PDE2A, PDE4B, PDE4D, PDE6G, PDGFD, PDK4, PECAM1, PELI2, PGAP4, PGF, PGM2L1, PIEZO2, PIK3C2B, PIK3IP1, PIK3R1, PIK3R3, PIM3, PKD1L1, PLAAT4, PLCB2, PLEKHG1, PLEKHG5, PLEKHO1, PLLP, PLPP3, PLPPR1, PLPPR3, PLVAP, PLXDC2, PLXNB3, PLXND1, PNPLA7, PODN, PODXL, PON3, POU2F2, PPFIBP2, PPM1L, PPP1R16B, PPP1R3C, PPP1R3F, PPP1R9A, PPP2R2C, PRCP, PRDM1, PRG4, PRICKLE2, PROX1, PRR5L, PTPRC, PTPRM, PTPRN2, PXDN, PYCARD, PZP, QPCT, QRICH2, RAB4B, RAET1G, RALA, RALGAPA2, RALGDS, RAMP2, RAPGEF4, RASD1, RASGRP2, RASGRP3, RASSF2, RASSF4, RASSF5, RBMXL2, RBP1, RCAN2, RCBTB2, RCOR2, REEP1, RESF1, RFTN2, RFX8, RGL1, RGS17, RGS7BP, RHOB, RHOJ, RHOU, RNASE1, RNASE6, RND1, RNF122, RNF125, RNF144A, RP1L1, RPH3AL, RPP25, RSPH4A, RTN1, S1PR1, SALL4, SAMD14, SAMD5, SAMD9L, SARM1, SATB1, SCAMP5, SCN3B, SCN9A, SCUBE1, SCUBE3, SEC31B, SELE, SELL, SEMA3G, SEMA4C, SEMA6A, SEMA6C, SERPINE2, SESN3, SETBP1, SGIP1, SGSM1, SH2D3C, SH3PXD2A, SH3TC1, SH3TC2, SHANK3, SHE, SHISA2, SHROOM1, SHROOM2, SIRPB2, SKAP1, SLC12A5, SLC18B1, SLC1A1, SLC22A23, SLC22A4, SLC26A4, SLC26A9, SLC27A3, SLC40A1, SLC44A4, SLC44A5, SLC46A3, SLC5A10, SLC60A1, SLC6A16, SLC7A7, SLC7A8, SLC9A9, SMIM10L2A, SMOC1, SNAI2, SNCAIP, SNX10, SOX17, SOX18, SOX4, SPINK5, SPNS2, SPRY1, SPRY3, SPTA1, SPTB, ST3GAL1, ST3GAL5, ST6GAL1, ST6GALNAC1, ST8SIA2, ST8SIA4, STAB1, STARD8, STAT4, STC1, STK10, STK32B, SULF2, SULT1C4, SVIL, SYCP2, SYT17, SYT7, TBXAS1, TCF15, TCF4, TCF7L1, TCIM, TCN2, TCP11L2, TEAD2, TENM4, TGFBR2, THEM5, THSD4, THSD7A, TIE1, TIMP3, TIPE3, TLR3, TLR6, TM4SF18, TMC1, TMC7, TMCC3, TMEFF2, TMEM121B, TMEM132A, TMEM140, TMEM204, TMEM233, TMEM255B, TMEM26, TMEM273, TMEM35A, TMEM37, TMEM51, TMEM71, TMEM86A, TMOD1, TMOD2, TNFAIP2, TNFRSF10C, TNFRSF11A, TNFRSF14, TNFRSF19, TNFRSF25, TNFRSF9, TNFSF10, TNFSF13, TNFSF15, TP53I11, TP53I3, TP53INP1, TP53INP2, TPBG, TRAF3IP2, TRANK1, TRIB2, TRIL, TSHZ1, TSPAN11, TSPAN12, TSPAN13, TSPAN15, TSPAN18, TSPAN7, TSPAN9, TTC39A, TUBB3, TXLNB, TXNIP, UBA7, UBAP1L, UNC5B, USHBP1, UST, VASH1, VAV3, VGLL4, VIP, VIPR1, VSIG1, VWA5A, VWCE, VWF, WFS1, WNT9A, WSB1, XAF1, XYLT1, YPEL3, ZDHHC14, ZFTA, ZNF114, ZNF33B, ZNF366, ZNF423, ZNF436, ZNF467, ZNF521, ZNF608, ZNF711, ZNF750, ZNF792, ZNF860, ZSCAN31, ZSWIM5
Column: 42255_2022_584_MOESM3_ESM.xlsx-YAP_S127A_downregulated-Ensembl_gene_ID
Caption: Differentially expressed genes in HUVECs expressing YAPS127A and TAZS89A (n = 3 independent samples). The Wald test was used to calculate P values

Paper: PMC9236904 (part 1 of 2)
